Paper: PMC13574326
Source: Rummagene, which extracts columns of genes from supplementary tables. Genes are given as human symbols even where the study used another organism, and not in the table's order.

Column: v1.xml-TABLE_2-Gene
Genes (12): BRCA2, MLH1, BRCA1, MSH2, FANCA, PALB2, RAD51D, PMS2, ATM, CHEK2, CDK12, MSH6

Column: v1.xml-TABLE_2-Frequent_Co-mutations
Genes (6): BRCA2, TP53, MSH6, PMS2, MLH1, MSH2
